Paper: PMC9855819
Gene lists read by software from the paper's tables and supplementary files (Rummagene). Names were converted to human gene symbols, whatever the organism studied; row order is not kept.

Column: biomolecules-13-00119.nxml--STAT_Proteins
Caption: JAK/STAT signaling pathway [36]. The summary for JAK/STAT in hepatic fibrosis was seen in **Table 1**  The roles of STAT family in hepatic fibrosisSTAT1STAT2STAT3STAT4STAT5STAT6
Genes (5): STAT4 STAT3 STAT2 STAT6 STAT1
